Gene lists read by software from the paper's tables and supplementary files (Rummagene). Names were converted to human gene symbols, whatever the organism studied; row order is not kept.

Genes (18): IGF2BP1, LDHA, DLC1, SHISA6, CDK6, CCNE2, N4BP2, ADAM10, POU2F1, HDAC1, MDM4, LEF1, ERRFI1, E2F3, RDH11, KDM4B, MYCN, VPS37B
Column: Table2.XLSX-Supplementary_Table_2-genesymbol
Caption: Click here for additional data file

Genes (24): TMEM109, SURF4, ZDHHC16, AXL, TGIF2, FOSL1, KLF7, FUT8, PPP1R11, MAP2K1, PODXL, NACC1, DLL1, KDELR1, TENT5A, PEG10, MDM4, CLOCK, CDK6, SNTB2, RAN, FOXP1, BCL2, MTMR9
Column: Table1.XLSX-Supplementary_Table_1-genesymbol
Caption: Click here for additional data file

Paper: PMC9095938
